Paper: PMC9934978
Source: Rummagene, which extracts columns of genes from supplementary tables. Genes are given as human symbols even where the study used another organism, and not in the table's order.

Column: 6563609.f1.doc-0-id
Caption: Supplementary Table: differentially expressed genes between CD8+ cell clusters and remaining cells  Click here for additional data file
Genes (58): CORO1A, XCL2, IL32, CD7, CD3D, IL7R, ACAP1, CD3G, DNAJB1, JUND, IL2RG, GZMM, GIMAP7, GZMH, TNFRSF4, RPS27, CYTIP, APOBEC3G, EVL, RPS29, JUNB, TNFRSF18, LIMD2, GZMA, DUSP2, PTPRC, CD247, ISG20, CST7, GZMB, CTSW, NKG7, ITM2A, HCST, PLAAT4, TSC22D3, IFNG, STK17A, LCK, GNLY, CD3E, TBC1D10C, CD48, SPOCK2, KLRB1, LTB, CD27, TUBA4A, TIGIT, HOPX, GZMK, CXCR4, CD52, CD69, BTG1, CD2, CCL5, STK17B
